Paper: PMC9052585
Gene lists read by software from the paper's tables and supplementary files (Rummagene). Names were converted to human gene symbols, whatever the organism studied; row order is not kept.

Column: 40478_2022_1363_MOESM6_ESM.xlsx-Table_S4-Unnamed_1
Caption: the universal FGFR-activating ligand FGF1 were upregulated in response to FGFR4-KD(K504M) expression (Additional File **6**)  Additional file6. Supplementary Table 4
Genes (7): FGF1 FGF19 FGF2 FGFR1 FGFR2 FGFR3 FGFR4
